Paper: PMC3278922 (part 2 of 18)
Gene lists read by software from the paper's tables and supplementary files (Rummagene). Names were converted to human gene symbols, whatever the organism studied; row order is not kept.

Column: srep00264-s3.xls-Supplementary_File_02-Gene_symbol
Caption: Supplementary InformationSupplementary_Datafiles_excelsheets
Genes (2196): DCTN6, TMEM254, NAGLU, CLN3, ST8SIA4, HEXIM2, SUOX, ZNF431, PLIN2, CORO1C, NUP155, LAMA2, C12orf57, TAP1, GUF1, PSMB9, TNFRSF10B, DLGAP5, RAB3D, RSU1, NUDT16L1, TP53BP1, MAGOHB, ZNF576, SYAP1, ELOVL5, ASAH1, CGA, H4C13, NOL7, SQLE, ZNF397, HSPA9, RAB11FIP1, TPRA1, ZCCHC24, IGFBP4, MYCBP, ALDH2, ZNF107, CETN2, STOM, HIRIP3, MAP9, FSIP1, SNX15, DDAH1, ALDH5A1, MARCHF5, NPM1, MTNAP1, C6orf120, PTPN13, PPAN-P2RY11, CDCA7, SLC44A2, SCARF2, PCGF3, DDR2, BUB3, CFD, MTURN, MDM4, PYCARD, DNAJC15, CANT1, CYTIP, SCOC, CRY2, MCCC2, AKAP11, UPP1, CEP170, MGAT5, AURKAIP1, COLGALT1, CAPRIN1, ACTR3B, BCKDHB, DEK, MIOS, C4B, HOOK1, RTN4RL1, ASH2L, MTMR10, DLG5, NADSYN1, SCRG1, C1orf115, CCND1, S100A1, SPIRE1, TFF1, SIDT1, FCGR3A, CRB3, ADAMTS15, WDR11, RFLNB, SRC, HLA-DPA1, MAPK1, CHLSN, WAC, MFGE8, RMDN1, LYPD6B, XIAP, PEX11G, EPHB3, LCP1, ZNF100, ECHDC1, ST6GALNAC2, NDUFV3, CYBRD1, GLYR1, VCF1, DCAF4, ANLN, ERBB4, QDPR, GSR, TLE1, RABL3, H2AC11, GPRC5C, CFAP36, VGLL1, TP53RK, PIK3IP1, COA5, AHNAK, KCTD2, CYB5A, DSC3, PAFAH2, DPH6, CCDC102A, LPIN1, TTK, GNA13, RASD2, FAM204A, EIF4G1, SEMA4B, CHST11, SDR42E1, LRRC8A, TTC36, ORAI3, BTN2A1, TCN2, LY6E, PLEC, BTG2, SERINC2, BLTP3B, CD74, CDCP1, ZNG1E, DCPH1, CNN3, SRP9, C18orf32, AGL, RABGAP1L, ZYX, PRR13, SRXN1, E2F3, GDPGP1, ANP32E, CLIC4, IFNAR1, GAMT, SWAP70, GTF2I, ALG8, TLR2, IFRD1, AGO2, MAPKAPK5, DEF8, THOC2, ZNF613, SMAD3, UBFD1, COL27A1, PPM1H, ATP8A2, CLCN7, GATM, PAQR3, APOL3, PRR11, TPD52, ASS1, C1orf198, KLHDC3, FZD1, HAGH, ZNF254, WDR73, KRT6B, TMEM127, CTSV, AKT1, UROS, LAMC2, TOM1L2, RAP2C, DNAJB12, DNAL1, ELF5, NECTIN1, PIBF1, PIGG, IFNGR1, TRIM2, ITM2B, FCGR3B, VASN, TMEM184C, MISP, ZBTB41, ERG28, APOL6, PTGES3, MTMR14, FEM1A, MOCS2, ZNF700, POU2AF1, ARRDC4, CCL13, CHRNA5, ACTR3, DDX24, TEN1, H1-1, COG3, UBE2K, CENPN, GNAQ, AQP1, ACVR1B, APH1B, HUWE1, STN1, CASD1, FAN1, NKAP, PTP4A3, CNOT1, ACSS3, TCTN2, HLA-E, NPR3, DENND1B, HNRNPA3, MFSD8, PTMS, OMA1, ASPM, MIGA1, AP3S2, MPV17L, DPP3, NDFIP1, ZNF615, CXCL11, TMEM170B, PLP2, HLA-DRA, PDE8A, PYM1, BBS10, RCN3, SLC5A6, CSRP2, CENPC, GIPC1, PITPNA, ZNF432, BTBD3, EGLN3, AFF1, TSPAN13, EXOC7, GLI3, C8orf82, ANKH, FAM110B, NME5, SLC39A6, APH1A, C17orf75, SLTM, MYO1G, APMAP, PHKB, H4C8, RPL39L, PREX1, PLA2G12A, RAB26, CLBA1, SEC31A, ZNF765, CELSR1, ENO2, NABP1, PCYOX1, PTPA, SEL1L3, PLEKHG1, NSMCE4A, ITGA3, GBE1, ECPAS, HIGD2A, TMA7, PMPCB, MSI2, FBXO25, TBCA, IGBP1, NCDN, CAPN6, HEBP1, IDE, LRRC40, SH3GLB1, MMP9, RASEF, SACK1D, RGS5, TMEM106B, PEX19, ZNF292, FADS2, SPRED2, COX18, ARHGEF3, EIF2AK4, FAM174B, SOSTDC1, EFS, P4HA1, SYS1, GSTT2B, RARRES1, LRIG1, GTF2F1, MED30, ZNF626, BUD13, MYNN, ABCA3, RNF103, SORBS3, NRP2, FOXA1, TMEM129, YES1, DNAJC14, ZDHHC13, ELOVL2, SCAF11, SLC16A6, PIGK, TMEM231, CYBC1, PRRC2A, GANAB, HEXD, SSX2IP, ZNF629, EIF3I, AKIRIN2, GYPC, ACACA, DDRGK1, AIG1, LLGL2, NINJ1, CDKAL1, NUCB1, SLC16A3, ENTPD1, MCM4, CLK1, LAMP2, SMIM14, ZNF577, DPP7, GBP2, ABHD17C, RNF8, PODN, AFF3, RB1, ZNF264, MANF, PPIP5K2, PRRG2, EXOC6, CALHM6, SHLD2, PDLIM3, IGFBP3, MORF4L2, ZNF703, USP30, MRPL12, DNAJA4, SUSD2, INSR, SYTL1, UGCG, COA4, KCNK15, KRT7, PRDX2, ACTN1, UBE3A, SMAP2, DEPP1, RSAD1, CBLB, CAP2, PBXIP1, RPS6KA6, ACAP1, SLC41A2, MRAS, ABCF1, CASP7, TPGS1, USP40, AVEN, TAP2, NRP1, COPRS, SPARCL1, HLA-A, FXYD5, GOLGB1, CDKN2AIP, IFT140, PPP3CB, SNRNP70, NCS1, SUPT5H, KCNN4, SDR39U1, FBXO8, QNG1, BIN2, CCDC106, LONP2, RIMS4, LNX2, NUMA1, AFTPH, PRDX4, MRPS25, MANEAL, PISD, RABEP2, PLAUR, MTREX, GOLM2, TGS1, MTAP, CSGALNACT2, BIN1, FBXL20, PABPC3, ELP2, TELO2, KLHL12, SMIM29, EMD, LIFR, PVR, NFIA, HLA-DMB, GPR160, TIMM23B, GRPR, EZH1, ZNF337, SMAD4, PKP1, METTL2A, ZNF224, CDS1, KCNK5, SETD3, ADIRF, RAB5B, STAT1, MEAF6, NAT1, ZNF808, AR, SLC27A4, TSPAN1, SESN1, FAM234B, SLC25A17, NSD3, B3GNT5, RAB21, KLF5, SLC30A4, ZNF587, CYTH2, VIPAS39, LFNG, CSNK1A1, DSG3, CCNDBP1, IFT172, MIA, SLITRK6, AZGP1, SPSB3, KCTD18, GALNT6, ATG16L1, RHOT2, CCDC39, CDCA2, NDUFA5, GLB1, ROCK2, EIF4G3, ZFYVE19, ALKBH7, VANGL2, STRAP, ECI2, PCDH1, MET, SH3GLB2, BCAM, ANKEF1, TBC1D2B, ZNF75A, TBC1D9, ZNF532, PDE7A, EVA1B, PLS3, RIPK3, TRIM59, TMEM185A, TRIP13, CDC20, CCNL2, BAD, PRKDC, PGP, BCKDK, YAP1, VPS37C, SHISA2, SMN1, ZNF747, SUN2, CHST3, TRAK1, PIEZO1, ZNF75D, CMBL, SORT1, IQGAP2, CORO1B, EIF3F, SPATA13, TAOK2, ALG10B, ZC3H10, FAM180A, CCAR2, ZFYVE9, MAGED1, HID1, HNMT, PLEKHA6, AMDHD2, PPP1R14A, CALCOCO2, VDR, RAB1B, ARFGEF3, MXI1, MTHFD2L, SLC6A14, CTC1, ZNF440, ZBTB5, RAD50, ZFAND6, KLHL11, TASP1, PPP1R26, CDC42EP1, ECE1, CYB5D1, RAD21, ALDH3B2, VWA2, SCRN3, OCLN, BCL2A1, IL20RA, VPS13C, SAMM50, MREG, ERGIC1, TMEM187, TAMM41, PPP1R3D, ZNF207, EIF2A, AMFR, ZNF652, ELAPOR1, HCAR1, ARHGEF9, NUBP2, CDK14, C19orf12, CSNK1D, MTARC2, JMJD8, TSLIG2, SMARCA4, NUS1, B4GALT1, BHLHE40, MDFI, SMARCC2, GOLPH3L, ZNF430, UBE2E3, SECISBP2, CHMP2A, COPS2, PXYLP1, ACLY, ATP2B1, H4C6, TBC1D12, AAGAB, ZNF410, VAPA, STAT3, ZNF552, TFF3, LY6K, C17orf58, IFT22, ZBTB26, PCBD2, NAA38, SLC27A2, TPM2, ZNF701, CST9, CEP83, ZNF462, IRAK4, CXXC4, COMMD3, PLOD1, PGCKA1, BLOC1S1, IKBKE, SCIN, H2BC3, MELTF, MRFAP1, ANKS1A, ACTG2, SLC43A3, NAMPT, TCP11L2, FBXW9, PIERCE1, MX2, TCEAL3, SEC14L2, ZFP3, EML4, CNNM4, KLC4, PAPSS1, C11orf58, RNF135, CCDC25, NCOR1, ABCC5, HLA-DPB1, CPSF2, RTN4IP1, ZNF83, RASSF5, ITM2C, SFRP1, PTPRK, EPS8L1, PPP1CB, EPB41L5, NUMBL, CACNG4, MPZL3, KITLG, AQR, ARL17B, ZNF776, SPOPL, SLC30A5, ZFP14, BOP1, UBE2D3, HTT, PRLR, AVL9, ARSG, CEP290, SMDT1, YIPF1, GBP1, SLC35E2B, TMEM205, CBR1, TIGAR, TRAM2, ZNF696, BBX, RLIG1, CALD1, SLC29A3, EVL, TFAM, TNFRSF11A, SLC35F6, TPST1, URGCP, ABTB2, TOGARAM1, RFC4, KLK6, ZNF737, DCBLD1, ATP2A3, ARHGAP32, P2RX4, MLPH, ZNF506, SMARCD3, ABHD3, TSPAN3, VEGFA, RHOB, CPT1A, SYNE3, MAOB, AHCYL1, MRPL24, GLUL, CLOCK, ZNF805, SLA, ASCC3, KLF15, METTL8, PFAS, CIART, VIRMA, SERPINB1, GAN, SLMAP, SLC35D1, ZFC3H1, ZNF329, HLA-DRB1, GJC3, MYG1, BBIP1, NEK2, AREG, RNF141, EMC10, SUSD3, CIB1, SMARCE1, YME1L1, ZNF543, COX15, ELMOD2, SIAH2, TTI2, PLEKHB2, HEATR6, KCTD6, SPR, MARCHF2, PTX3, CBL, SLC16A1, EPB41L4A, EMC4, KRR1, ABHD15, PCSK1N, ITGA6, CFDP1, NMI, UQCR11, ATOSA, PTK2, SLC66A3, CACFD1, TSC22D3, KDM5C, SCUBE3, SLC66A2, TMEM116, SRI, ACP1, VRK1, PIGO, MEAK7, ZIM2, LTAP1, MICALL1, ETNK2, MTRES1, TMEM94, FCGRT, SHROOM3, RBCK1, CCR2, TCF7L1, FOXC1, SPOCK2, C4A, PFKP, ALCAM, IFT70A, FAAH2, PLCG2, ZNF586, IDH3A, ATRX, KRT15, ZNF33A, NXT1, ERO1B, EIF4EBP3, UGT8, COG7, WFDC2, CHML, UGDH, TMEM192, TENT2, ILRUN, KCNA3, LIG3, BTD, EMC8, S100B, VMAC, FLCN, CYP4V2, KLC2, SPRYD3, PLPBP, TOLLIP, CD99, THAP6, GOPC, IDH3G, CCDC170, TPSAB1, HOMER2, TMEM14B, MPHOSPH6, HNRNPA1, PPM1A, TP53BP2, BLVRA, LNX1, CADM1, USP39, PIGV, BTG3, FRS2, TESMIN, RAD51AP1, FBXO21, GLYATL2, BCL2L1, PTPN14, NFYA, GPM6B, PPP1R14C, NDC80, FMO2, PPP2R5A, TYMS, MTSS2, SLC39A11, PYCR2, GPR108, METTL1, UQCRQ, ACTA2, KLK5, MANBAL, CROT, LARGE1, UQCC1, RMND1, WDHD1, LGALS3BP, PPIP5K1, PPP4R3A, SMO, ECI1, TLE3, SLC7A8, KRT14, PUS7L, COL2A1, CLEC7A, CCND2, GPRIN2, ANXA9, FUCA1, MRTFB, BLOC1S4, CPSF6, CNPY2, C3orf52, EEA1, PCM1, BMS1, FAM241A, SERPINB6, C2orf15, HOOK2, SLC41A1, PLEKHF1, ODR4, TMEM43, KLHL24, PPP2R5C, LAMB3, DUSP4, ADM, RHEB, CD180, UNC50, AGR2, CAPS, MARCHF8, TOMM40, KIF3A, NKAIN1, NRBP2, MGST2, CACYBP, CTBS, EPB41L2, SORBS1, HEATR5B, SHOC2, CBFB, ESYT2, IMPA2, PRDX3, EXOC6B, C1GALT1, CERS2, ARHGAP5, CDC45, TRIM32, ZNF443, MSANTD4, COPZ1, POLL, SLC4A8, PIP5K1A, PDCD1LG2, MCUB, ERLIN2, ISCU, AKR7A3, GTPBP10, PLAAT3, GLUD1, ECD, KMT5B, SURF1, C1GALT1C1, SRP19, MIEF2, IGF1R, NDRG2, PFDN6, ZXDB, MAPKAP1, FUNDC1, GSPT1, ZNF680, HSD3B7, COX8A, JKAMP, FOXP1, TRPM4, VSNL1, DGKD, CYB5R1, ACSL3, PPP1R7, FAM3A, ZNF234, THRA, OGFOD3, SKIC8, FITM2, DCAF16, PHF2, CBR3, IER3IP1, CKS1B, CDC7, DIS3L, LMBRD2, KRT18, ZNF490, ARL8B, SACK1B, MS4A7, NTHL1, ZNF558, TRPS1, PIGN, RAB6A, AGR3, PDPK1, ALOX5AP, FBXO4, IFT25, ASAP3, ZNF675, GALNT18, ALDH1L2, UBE2Q2, SLC35A3, PAG1, MYL9, WIPI2, NPNT, ADIPOR1, YIPF3, TUBB3, RHBDD2, SCUBE2, PXDN, SDHAF3, ICE2, TENT4A, EMP1, ZSWIM4, EFNA5, IRS1, ACADSB, TEX9, REL, TAPT1, ZNF322, TMEM65, RAB17, ADH1B, TPM4, KDM4B, PDGFB, TNRC6A, IRAK1, GSDMC, GATAD2A, RNF2, CLN8, USP16, PDIA6, CAMSAP3, RAB14, ZNF844, NFX1, TREM1, SNAP29, ALDH3A2, VPS37A, CACUL1, SYNGR1, GLIPR2, VPS25, EVA1A, NDUFS8, TMEM268, VEZT, ZFYVE16, CRABP1, CREB3L4, NUP93, COQ5, FBXW2, GBP5, ETV6, TUB, CDT1, NDUFB10, ANXA11, SDC1, PATZ1, ABCD3, TOP1MT, SERF1A, IL13RA1, TMEM50A, SLC49A4, FBXL5, ZBTB7A, SH3BGRL, SEMA6B, MRFAP1L1, SERPINB5, ZNF468, GFRA1, TRIM23, SLFN11, SMARCA5, PRTFDC1, SCRN2, ASF1A, SORD, ALDH1B1, SYNC, IFI27L1, DCXR, SOCS2, CPA3, SMARCA2, PLEKHG4B, SLC34A2, VLDLR, SKA3, SERINC3, LBH, DBN1, SLC11A2, ANKS1B, CREB3L2, MGAT4A, APPL2, IL34, BLVRB, RIOK2, FAM120AOS, C1QC, MACROH2A2, SKA2, BPTF, PBX1, TMEM139, FUT8, GATA3, COL14A1, KANSL1, COX11, ATP6V1H, KCTD15, SLC48A1, FLYWCH2, CERT1, SIPA1L1, S100A9, ZNRF1, MRPS34, BRWD1, RCBTB1, ZNF24, REEP6, SAP30L, SLC38A1, KRTCAP2, PCSK7, TCEA3, HNRNPDL, CALHM2, ABCA6, ZNF48, TEAD2, CHRAC1, PALM2AKAP2, ZNF689, ARSA, MMD, THUMPD3, CLEC5A, COQ4, STK39, S100A10, TSPAN31, VPS16, TANK, CHI3L2, FBLIM1, RNF213, NXN, ABHD2, SPATA2, GSTT2, THAP5, PCMTD2, CRLS1, CASP8AP2, SLAMF8, BAG3, PTK7, RND1, PIP4K2C, GAPDH, SMARCA1, VCAM1, CASZ1, MIDN, GLS, SEC63, ZER1, DUSP1, FUBP1, CPE, COX16, CDK19, RGMB, FANCF, MLLT11, ERCC6L2, EPG5, ACOX1, NDRG1, ARRB1, FMNL2, VPS13B, ZNF136, MFAP3, H3C4, ERBB3, TBC1D16, TFAP2A, KLHL2, NCK2, WSB1, POLH, TCEAL1, ALAD, LPGAT1, GDF15, TSLIG3B, COQ7, NSMCE1, CTTN, FAM171B, SEPTIN9, IKBIP, NCAPG2, FZD8, MMP7, NUDT4, RAB18, PTEN, TAGLN2, CLDN1, PDCD4, VPS13A, SHPK, TSKU, CLEC3A, FOXO3, AGGF1, MYO5C, SEPHS1, VAMP2, MRPL27, GPD1L, CRACDL, CRADD, BEND3, GEM, PALLD, EGFR, CNN2, FBXW8, KRT6C, BABAM2, KAT6A, SLC19A2, NUCKS1, TTC14, COG1, TENT4B, ZNF766, TUBB6, CYP4Z1, DNAJC21, SRGAP1, UBD, HJURP, TADA2B, MLST8, ZNF350, LRRC8B, N4BP3, GABRP, MGMT, HSPA4, CCNI, ALDH18A1, KRT16, ZNF493, MRPL54, HSP90B1, IKZF5, SLC22A5, VPS72, SPP1, RPL22, TSLIG3C, SPSB1, MDM2, MAF, XPO1, PGR, LCMT2, TSPAN33, CBR4, H2BC11, PHACTR4, FN1, ATP6AP2, RNF40, NFIB, TGFBI, ABCG1, SLC39A3, LIMK2, EMC3, PLIN1, GMPS, SRARP, H4C5, ZNF14, MAGI3, POU3F3, ANAPC4, METRN, ZFX, LPP, CTSF, RALGPS2, MATCAP2, GALNT11, ENPP5, SEC11A, PNRC2, EIF4H, UBR5, CAVIN1, NECTIN2, BCCIP, SMARCB1, PRXL2A, IFNAR2, MAST2, DENND4C, LYPLAL1, COL6A3, POLD4, SCAF8, KIF16B, MED18, PIGT, KGD4, UBR1, KRT5, TBC1D23, ZNF836, DPY30, CALML5, ATP5MC2, CD34, TMEM179B, EEF2, SRD5A1, STAC2, THSD4, SOX10, NUMB, RETREG3, NDP, LMO4, CAB39L, CST3, SDC2, NRAS, MEGF9, RETSAT, LRG1, LSR, NDUFS1, HAUS8, LAD1, ARHGAP21, NUP153, PDIA3, HSDL2, BLTP1, NR4A1, RUFY3, MPZL2, BRI3, BBOF1, MPV17, MPHOSPH8, EEIG1, RUSF1, PRKACB, CRBN, ZNF12, TNNI3K, SLC39A7, SYNPO2, TMEM62, GGH, GASK1B, WWP1, UBE3B, CEP43, UTP4, SLC30A8, ADAM17, KRAS, TET1, PDK2, MARVELD2, TOB1, PRR15L, COTL1, CDH2, SERF1B, WFS1, BTBD1, MB, COMMD1, VIM, PLAU, YPEL3, CYFIP1, SFXN4, SF3B4, MYOF, ERRFI1, CRIP1, SYDE2, GALNT7, DENND1C, SPDEF, NFIL3, BDH1, ADI1, ABAT, CCNE1, CXADR, RPS6KB1, CCNG1, GCSH, PTPN12, DEGS2, EGLN2, ESM1, NES, FLNA, FKBP14, SESN2, MRPL15, PCBP2, GIGYF2, CD44, IL6ST, SPCS1, THRB, RER1, NBL1, MED13L, CDH3, SDS, NT5E, PAM, TSTD1, BCL2, ST8SIA6, CILP, RETREG1, CLMP, ZNF483, PTGER3, MCRS1, SERF2, SENP1, APOL1, RAB11FIP4, CORO2A, THEMIS2, TNKS, KIFC1, SYNJ2BP, MRPL10, PIK3C3, NOP16, CCN1, MKNK2, DHCR24, OTUD5, ZSWIM8, ZMIZ1, MOB3B, CHST15, UBASH3B, REPS2, TRIM37, TNFSF15, SLC35F5, AP1G2, MORC2, UAP1, CDCA4, SMCR8, VPS18, HMG20B, NPEPPS, SMARCAD1, RUSC2, ZNF814, PDIA4, TBCE, ARL1, WDR55, ZSCAN18, PPP6R3, FAAH, JARID2, TMEM8B, STS, GPR157, ATG9A, FNDC3B, KRT23, FLYWCH1, NOTCH1, PRR15, CEP104, CMC2, DHRS7B, RIDA, RANGRF, GNB4, SLC7A2, MORC4, ZNF785, HS6ST3, HERC3, ABI1, IDO1, CX3CL1, TMEM222, PRKX, CSPG4, TSPAN15, NAPA, KIF1B, H2AC8, LMAN2L, SKP1, TMEM214, DUSP5, FAM174A, ZNF304, STEAP4, ACADS, RETREG2, FAH, MIA3, TBC1D14, CENPL, RAB11FIP3, AKR7A2, HIP1, CIAO3, ATP2A2, HAUS7, TNFRSF21, ZDHHC4, SNX5, PLEKHF2, WIPF2, LLGL1, ITGB1, EN1, ZNF320, NRIP1, LYPD6, PHF20, RFFL, SPAG1, SYTL2, SHMT1, ZNF101, GATAD1, RAPGEF5, SMC2, TMEM219, CDC42EP5, AARD, PPIG, TNC, MFAP2, ACSS1, PTPRA, ZNF92, MBD1, RELL1, ERI2, SNRPE, EXTL1, PABIR2, MEX3B, TRIM4, SARS2, CBX2, SAR1B, UHRF2, ID4, PPP1R1B, LTA4H, KLHL22, ZNF771, PNPLA4, UBQLN1, TXNL1, TMEM150A, ADCY9, ITGB7, AMD1, CEBPB, MINDY1, CCNG2, MATN3, VPS8, MARCHF9, HMGB3, DCAF10, SCGB2A2, AP3M1, HEPH, PREPL, MMP1, RASSF4, PDK1, RBP7, SLC30A9, SELENON, CHM, TMEM161B, KDELR3, SYT17, PPP6C, SNTB1, ETS1, CCNB2, CHI3L1, POLD2, LETM1, RNF13, RUFY2, RERG, CYB5D2, NDUFS4, PHYHD1, HILPDA, SCP2, CHMP5, NSF, MON2, VAV3, SFT2D2, ZNF385A, CBX4, FBP1, RPL31, VSIR, PRKCA, SCYL1, PHKA2, FAT1, PI4KB, YIPF4, G6PC3, SLC25A20, PRNP, GLIPR1, NAA60, GLUD2, DNAJC16, DDIT4, DNPH1, MRRF, GEMIN5, SRPK2, ZNF678, S100A8, JOSD1, NFIX, ICA1, PPT1, SOX4, TMEM45A, XPO5, TUSC3, CENPW, SH3BP4, DYNC2LI1, AP1AR, C1orf122, DAPP1, ANKFY1, KLK7, GAS6, CLEC14A, PXMP4, LIN7A, DSTYK, ASB7, KANK1, SIX1, ARFIP2, SERTAD4, IL2RG, YPEL2, NDUFAF3, ZC3H18, SF3A1, DCAF8, FASN, CD2BP2, MAPK3, TP53INP1, RRAGD, CERS6, KATNIP, UBE2B, FAT2, PUM3, RHOT1, C9orf152, TRIM29, BOLA1, WDR54, KIFC2, GNPTG, CUL2, SPG11, ZNF429, BTN3A1, ULK1, RHOBTB3, FOXN3, HSP90AA1, ISCA1, CCNH, TJP3, LBR, LMNA, LOXL2, PTP4A2, TTC3, SIPA1L2, CTTNBP2NL, ARL17A, CDK17, PLOD3, ZNF43, HMGN1, ZDHHC24, TLDC2, DSC2, LYRM1, SPINT1, AAAS, ESR1, NDUFA3, INO80, MFAP3L, ADNP, TOX3, LGALS1, EDARADD, MAEA, CDKL5, ZNF28, IFI27, ZNF557, CCDC125, FAM219B, P4HTM, FAM168B, SCARB2, ARL4C, CNNM3, PNPT1, ARMC9, MRPS26, MCAM, CDK6, TMEM135, DTWD1, ULK2, CEP170B, FZD7, PEX7, SNRNP25, RPL35A, LDLRAD3, ARHGAP35, TOM1L1, ETS2, TUSC2, TMEM47, TOR4A, PKIB, WDFY3, RORA, NPDC1, NME3, SOX11, PTP4A1, OSCP1, TMEM59, LAMTOR2, RPS27L, PIK3R1, USB1, PRRT3, ITGAV, DHRS7, FAM89A, RNF10, HRCT1, GPT2, TPT1, MYLIP, CLGN, MAGED2, ATE1, OARD1, ARSD, MAN2B2, PLAAT4, BACE2, OXCT1, STEAP2, GZF1, CCDC74A, RPL39, MCOLN1, YTHDC2, CENPF, FMN1, UPK3BL1, NCK1, SPAG16, MPDU1, GOLGA3, SBF1, STK17B, UBXN6, NDUFC2, ZKSCAN1, CXCL10, PSMF1, RAMP2, ITPR2, NHERF1, ALG13, TVP23B, SH3KBP1, POMGNT1, OCIAD1, RAB11A, SUDS3, PEX11A, MTUS1, FDFT1, MYO5B, PLK1, CDKN2A, DNAJB14, CDK2AP1, SCAMP4, USP54, ALDH1A1, CUEDC1, PPP1R37, SRR, NRSN2, AIF1L, GLCE, TMEM109, HECTD2, AKAP10, GTF2A1, SLC7A5, TMEM248, SDSL, CDC42, PCSK6, USP46, BORCS7, TPX2, KANSL3, TPM1, RANBP1, COPS9, TMEM87B, ZNF510, DSCC1, SLC1A4, RPAIN, SNURF, F8, SEMA3F, IQCE, GRPEL1, NUDT12, SHQ1, BTRC, TMC4, ALG1, EEF1A1, VKORC1, FAM171A1, ATRN, ARB2A, HMGCL, ZBTB42, KICS2, PTGES2, RNPEP, RPS6KA3, CERKL, HECTD4, INPP5K, TMBIM6, FBXW11, STAM2, PCBP4, DMAC2L, GAK, BCAT2, ATP6V0A1, MIF4GD, IL27RA, SCRIB, OCRL, SRCAP, TNKS2, KRT17, KIAA0232, HYCC1, HERC1, NFE2L1, TANC1, TMEM80, ZNF189, CYP4B1, CERS4, TNFAIP3, HACD3, THBS2, ABI2, TTC39C, PADI2, PILRB, ANKHD1, SORBS2, SUMO2, GATD1, DAPK1, GJA5, KRT6A, RCC1, AP3M2, PRCC, ZZZ3, EXOSC3, HLA-B, MED24, APP, STK38, PDIK1L, PLEKHO1, PEX10, TUBGCP4, PARD6B, BIK, IRX1, F2RL2, CTSC, LUC7L3, ZNF217, EIF2B1, CXCR6, PNISR, DTX3, RFK, TTC8, HSPB1, BICDL1, SLC29A1, FAM120A, FRMD3, CHD6, OLFM2, PGPEP1, CCL5, ARPP19, CDCA8, ETAA1, COQ2, WDR44, LONRF2, PUM2, DDX17, GLA, ABCC4, MRC1, TNS2, IRF1, ANKRD30A, YPEL5, HDDC2, CYB5R3, S100PBP, MYLK, ZMYM2, KIF5B, TRIM16, RNF215, SCGB1D2, TMEM51, SDC4, CD302, SARAF, ATPAF1, TMEM128, ITPRID2, SRSF11, GSTM3, S100A2, UVSSA, CALU, RASD1, POLI, DOP1B, BBS1, RPS23, VAMP7, FIS1, DPM1, PPP1R18, SF3B1, HEXIM1, MMP16, DCTN4, ANXA1, SNX13, LRP6, PRKAR1A, HAPLN3, LARP6, ANKRD28, SERPING1, JPH2, UBIAD1, PIGQ, SLC44A4, H2AC4, SLFN5, CALCOCO1, TGFB3, ATP6V1C1, KRT81, FABP7, C1S, PPDPF, KLHL36, TRAK2, WIPF1, LANCL2, TRIB3, ASCL2, NT5C, TTC39A, RAB27B, GFER, BBS4, SLC1A2, PLPP5, CBX7, SRRM2, CD86, PNPO, AAMP, HSPH1, FYCO1, SGSM2, DNAJC12, CLTC, PCDHB2, PLAAT2, TMEM9, VPS29, CA12, VPS39, PSAT1, CCDC30, DHRS13, IRX5, SAMD12, PTBP3, STUB1, CXXC5, ZNF274, TRIM5, EGLN1, PRRX2, MGAT3, SYNM, BAG1, HENMT1, TANC2, KCTD3, ZNF280D, SLPI, PTPDC1, TMEM79, BCAS4, RMDN3, ZG16B, KIF14, ZNF44, MIPEP, ZNF141, DPY19L4, MAVS, KEAP1, ARNT, AP1M2, ATP11C, CEP68, TBC1D15, SLC2A10, KIAA0319L, EPHX1, TIGD2, DDX19A
